Paper: PMC12721125 (part 151 of 164)
Source: Rummagene, which extracts columns of genes from supplementary tables. Genes are given as human symbols even where the study used another organism, and not in the table's order.

Column: peerj-13-20467-s006.xlsx-c5_go_v2023_2_Hs_symbols-Unnamed_1210
Genes (89): SLC7A11, ZFYVE27, PPP3CA, NOD2, SSRP1, PARP9, PRDX6, PSEN1, SRPK2, RPS6, WAC, PRSS2, PLEC, SLC7A5, XIAP, PDK4, TNIK, SPATA16, SNX6, RPS15, SERPINA3, TNFSF13B, TNRC6B, ZNF562, PATZ1, PRKCA, PAK1, NUP62, TRIM14, RAG1, STX1A, SYNCRIP, SERPINA5, TOP3A, TAT, PTGER4, WHRN, RHOD, TCERG1L, RFX3, SLC29A1, RSPRY1, VASP, ZSCAN32, SPOUT1, PIK3R2, SNX17, PLEKHA1, UBA52, SDCBP, THADA, SLC23A2, NME2, PTPRZ1, POLR2G, TAC3, NMRK1, TOP2B, WNT3A, SLC39A13, TRPM8, UBE2D2, SYNE2, POFUT2, TRPC6, RPH3A, TGFA, ZNF124, OPRK1, SELE, RHEB, PNKP, TNIP1, SEMA3A, TEDC2, PLS1, ZIC2, SLC2A8, TBX20, PRR5L, PLEKHG5, OR9G1, PPP3R2, TANC1, SPAG5, RUVBL2, XDH, ZNF606, USF3

Column: peerj-13-20467-s006.xlsx-c5_go_v2023_2_Hs_symbols-Unnamed_1211
Genes (88): STX2, PNPLA3, PARK7, PRRC1, OR9G4, RGCC, PPP4C, SYNJ2BP, TNFSF4, TNK2, POMC, TRIM15, TGFB1, PVALEF, SELENOK, PLEKHG6, ZNF563, RAG2, ZBTB35, ZSCAN4, PTGIR, TNRC6C, PLS3, SLC2A9, PRKCB, UBB, SNX18, PRSS3, RUNX1, UBE2D3, PAX6, ZMPSTE24, TADA3, PPP3CC, TCF25, XIRP2, VAV2, SDCCAG8, RPS12, TCF12, TBX21, PLIN1, SOCS1, PTBP1, SRPK3, PSG9, TEK, THBS1, RIDA, RPS19, VASH1, WNT4, ZKSCAN3, ZNF609, TANC2, PATL1, TNIP1, SPRY2, SLC8A1, SEMA3B, RPS6KA1, SERPINA6, NUPR1, SPATA17, PLK2, SLC39A7, RHOG, WNK4, OPTN, SLF1, NMRK2, TAC4, TOP3B, SLC25A46, XRCC5, ST18, RYR2, PRICKLE1, PDPK1, TP53, PLK1, SPAG9, PIK3R3, TRPC7, SLC29A4, TRPV1, WBP4, NOLC1

Column: peerj-13-20467-s006.xlsx-c5_go_v2023_2_Hs_symbols-Unnamed_1212
Genes (90): SLC30A1, TP53INP1, SNX19, SOCS2, PSMD9, WNT1, S100A13, UBC, OGG1, TCF15, ZNRF4, TAC4, THG1L, TNFSF9, PLTP, SPATA19, WDR12, RIMOC1, TACR1, XRCC6, NMUR2, RAB3A, PPP3R2, PAXIP1, TOB1, OR2H2, PATL2, PARP1, UBE2D4, OR9G9, PON1, TAOK2, RAP2B, SESN2, PLK2, VASN, PDX1, POU1F1, ZNF615, STX3, ZMYM2, SLC9B2, PLXNB1, PRKAA1, SERPINA7, SLF2, YAP1, TGFB2, RPS27, TEKT1, PLIN2, ZSCAN5A, SLC2A1, SRRM1, TRPM1, TNK2, PIN1, TRIM21, SPTBN1, PPP4R1, SELENOS, RYBP, TCOF1, PTCH1, TBX5, WNT5A, NOS1, PRRT1, STAG1, NME3, PNPLA8, PRTN3, RGMA, SEMA5A, RRAS2, PTGIS, ZNF564, SLC39A12, SLC39A9, TOPBP1, TRPV2, ZNF132, SEMA3C, SPAST, TAF1, CNOT12, RHOQ, VAV3, PRKCE, RPS6KA2

Column: peerj-13-20467-s006.xlsx-c5_go_v2023_2_Hs_symbols-Unnamed_1213
Genes (90): VAX1, PPP6C, SRRM2, SLC30A10, SLC2A13, PBXIP1, PPP4R2, S100A10, ZMYM5, SMAD3, TCF21, SEMA3D, RILP, RIPK2, PTCHD1, PARP2, PSEN1, ZW10, OR9I1, SPCS1, UBE2E1, POU2AF1, TAF15, ZSCAN5B, TDO2, PTEN, TOLLIP, TACR2, TRPV3, RAB3GAP1, RPS27L, UBE2I, THY1, OGT, SERPINA9, YJEFN3, NOS2, ZNF565, TRIM22, RSAD2, TBC1D24, SPATA2, SLC43A1, TGFBR1, POLQ, SLC44A4, SLIT1, PSMA2, PAWR, WNT5B, TP53, ZNF629, RPS6KA3, TRPM2, TPM1, TEKT2, CNOT12, SNX2, NNT, SPTBN4, STAG2, VEGFA, RARA, TNP1, NME4, STX4, PMAIP1, POU4F2, PRKAA2, PTGS2, TBXA2R, PDXP, YES1, WNT10A, PMS2, PLK3, PRKCH, ORM1, PLIN3, TNN, SF1, SELP, RGS14, SEMA6A, SOCS3, TACR1, SAA1, WDR18, ZNF133, PIP4K2A

Column: peerj-13-20467-s006.xlsx-c5_go_v2023_2_Hs_symbols-Unnamed_1214
Genes (90): SEMA7A, SLC2A4, SFTPB, SAE1, SLIT2, S100A8, YTHDF2, NOS3, PPTC7, WNT10B, PARP3, NOA1, POMK, VEGFB, ORM2, PML, TECR, ZNF566, TIAM1, STAG3, RPS6KB1, PLXNB1, POU2AF2, NME5, SOCS4, TCF23, ZNF639, PSKH1, ZMYND11, WNT6, TRPM3, PLK4, TCF12, DDI2, YY1, PC, TRA2B, PSMC3, SPATA20, RILPL1, TP53BP1, SENP6, RABGGTA, PTEN, ZNF134, TOM1L1, RGS2, SNX27, SERPINB1, PRKCI, RASA1, PRKAB1, PCM1, UBE2G1, STXBP1, PPARA, TRPV4, TACR2, PIP4K2B, TBCC, PEF1, RPS28, SPCS2, PODN, PPP4R3A, RMC1, TAF3, UBIAD1, TEKT3, PLK1, TACR3, ZSCAN5C, OR9K2, SLC30A2, TOLLIP, TNP2, SRRM4, SLC51A, OLFM1, PTF1A, TRIM25, VGLL4, SMARCA2, TNXB, SLC4A10, WDR3, SQSTM1, SEMA3E, PTPN1, TGFBR2

Column: peerj-13-20467-s006.xlsx-c5_go_v2023_2_Hs_symbols-Unnamed_1215
Genes (89): SRC, SLC30A1, TRAF2, TAFA5, POPDC2, WDR33, SNX3, WNT11, POF1B, TIAM2, PSPC1, SERPINB4, PDCD10, SLC66A2, ZBTB14, SRRT, ZNF658, TCF15, YTHDF3, PIP4K2C, RPS7, SPATA22, ZNF135, RPS3, RABGGTB, POU2AF3, PPARG, NOXRED1, TOPORS, STAT1, OSM, RTN1, PSKH2, TEKT4, SMARCA4, SEMA3F, TOB1, PCBP4, RGS4, WNT7A, TACR3, ZNF567, THBS1, VEGFC, PPP4R3B, PMAIP1, UBXN4, SERPINB10, SLITRK1, PRKCQ, RNASE2, TOX, PTPN12, SLC30A3, SLC4A7, SOCS5, OR9Q1, TENT4A, VSIG4, TENM1, TRIM26, SGMS1, STXBP3, RASAL3, POGLUT1, NME6, SPCS3, PTGES, RILPL2, PLK5, OMA1, TAF7, PTK2, TCF24, PRDX3, ZMYND15, TRPM4, PELI1, S100A9, PARP9, PRKAB2, TRPV5, SEPTIN1, NOD1, TOM1L1, UBE2G2, SAMM50, PLK2, TPD52L1

Column: peerj-13-20467-s006.xlsx-c5_go_v2023_2_Hs_symbols-Unnamed_1216
Genes (89): TEKT5, RRM2B, OSMR, SAR1A, PSMD10, TOPORS, TCF25, SERPINF2, ZC3H12A, VSIR, PITX3, TRIM27, SPG11, TAF9B, TRPM5, ZSCAN9, PRKCZ, POPDC3, SRSF1, SERPINB11, NME7, PARPBP, RIMS1, THBS4, STAT2, PMEPA1, PCID2, RTN3, SRI, YWHAZ, SLITRK2, SVIL, SCG5, TIFAB, PRDX5, WDR36, SEMA3G, RAC3, SLC30A4, TP63, PSTPIP1, PDCD6, TENT4B, SLC8A3, PTGIR, NOD2, TRPV6, ZNF568, POU2F1, SERPINB9, TOLLIP, PENK, PLRG1, TAPT1, VEGFD, PTPN18, RASGRP1, ZNF136, RHEB, TRAF6, UBE2H, TENM2, TCF3, OPA1, TOR1A, SGMS2, PPFIA2, SMARCB1, PLK3, UCP1, TACSTD2, RNASE3, PPP4R3C, RPS5, SOCS6, SLC30A10, WNT7B, NPC1, SNX30, OR9Q2, TPPP, SLC6A4, WNT16, ZMYND8, PTK2B, PRKACA, POLA1, SPATA24, POMC

Column: peerj-13-20467-s006.xlsx-c5_go_v2023_2_Hs_symbols-Unnamed_1217
Genes (88): SOCS7, VEZF1, RRN3, NME9, WNT2, TAFA4, STAT3, SPG7, TOM1L1, TIMP1, ZNF668, PPARG, SRSF10, PPIA, SAR1B, PDE4B, RIMS2, TRPM6, PMAIP1, OPN3, RAG1, PTPN2, RC3H1, ZNF138, TENM3, TP53INP2, SRPRB, PML, PRKACB, SCPEP1, PCIF1, SMARCC1, TRAF5, TP53, PSRC1, SETD2, THPO, PLSCR1, RHEX, PTK6, SGPL1, TRAP1, TCF4, PPP4R4, SPATA25, ZAP70, SLC30A5, TCF3, TPR, SERPINB12, UCP2, TAGLN3, POU2F2, POLD1, POR, TRIM31, NOL9, PAWR, WDR5, SERPINE1, UBE2I, TSPO, PER1, TEKTIP1, YIPF1, TAS1R1, SLC30A3, RPSA, SLITRK3, RUBCN, TENT5B, PKD1L1, PRDX6, OSCAR, RNASE6, VTCN1, OTOP1, PRKD1, SVOP, ZNF569, ZDHHC16, SLC9A6, SNX32, SEMA4A, PTGS2, PTAFR, NPM1, ZNF10

Column: peerj-13-20467-s006.xlsx-c5_go_v2023_2_Hs_symbols-Unnamed_1218
Genes (88): POMC, TPD52L1, SETD3, SLITRK4, TRARG1, SYAP1, OTUD4, ZFAND5, SLIT1, SMARCC2, TCF4, RUSC1, PAX1, SERPING1, ORMDL3, WNT2B, RIPOR2, TENM4, PTPN22, TPP1, TRIM32, PDGFA, TENT5C, VHL, PTGER1, SLC9A7, PRKD2, ZNF12, TOPORS, NOLC1, SLC30A6, PSTK, SOD2, TRAF6, RPSA2, RNASEH1, SGPP1, PPWD1, PTK7, TPRA1, RC3H2, SEMA4B, TIMP2, SNX33, SCRN1, RHOA, PDCD10, ZNF57, SRSF11, PMF1, OSMR, THBS1, SLC32A1, POLDIP3, PML, STAT4, PRELID1, PRKACG, UCP3, ZNF14, RAPGEF3, TSPO2, SS18L1, PEX10, TCF7L2, RRP1B, SCAMP1, UBE2J1, SPIRE1, ZNF71, PPID, YIPF2, PKD2, SERPINB13, SPATA31A1, PPIA, NMNAT1, ZBP1, TAFA5, WDR5B, VTN, POU2F3, THY1, NPPA, TAL1, TAS1R2, TRPM7, PTH

Column: peerj-13-20467-s006.xlsx-c5_go_v2023_2_Hs_symbols-Unnamed_1219
Genes (88): TSPOAP1, TPX2, UBE2J2, PPM1A, SLC9A8, YKT6, TIMP3, RRM1, RHOH, OXER1, SPATA31A3, SFRP1, SCRN2, PTGER2, PPARA, NMNAT2, SCAMP2, TP53, UFL1, PRELID2, SFPQ, PTHLH, PTPN3, SLIT2, SYDE1, PRKDC, TRPM8, TARDBP, RASGRF1, RCC2, PTN, PRAME, VPS13B, PPIF, SRSF12, NPPB, RSL1D1, SEMA4C, TCF7, OSGIN1, TIRAP, SLC30A7, TRIM34, ZNF140, ZFP36L1, PTEN, ZNF124, PRKCA, OTULIN, SLC35D3, POU3F1, PEX12, THEM5, SERPINB2, WDR82, POLE, RNASEH2A, PDGFB, NOS1, RXYLT1, SGPP2, WDR77, ZNF570, WNT3, PMS1, SMARCD1, PPCS, PML, TREM2, TERF2, SORCS2, RIT2, TPPP, PAX2, SPIRE2, TRAK1, SNX4, SSB, TRAF2, PKLR, TAS1R3, SLITRK5, TEAD4, ZBTB1, STAT5A, PDCD1LG2, ZNF711, TERF1

Column: peerj-13-20467-s006.xlsx-c5_go_v2023_2_Hs_symbols-Unnamed_1220
Genes (89): TESK1, PRELID3A, ZNF571, TLK1, OXGR1, TAS2R1, TPD52L1, ZNF717, SPRN, TASOR, RNASEH2B, PRAMEF6, SFRP1, S100A1, WNT3A, ZFPM1, WNK1, TRIM67, ZC3H12A, NOS2, OSR1, SERPINB3, POLE3, SCRN3, PTGES3, SSNA1, TRAF3IP2, UGT2B28, POU3F2, SEMA4D, PEX13, TRAPPC12, SLC35F1, PDCD4, ZNF141, PRKG2, SLCO1B3-SLCO1B7, PPIP5K1, SNX5, RIN2, TGFB2, RND2, TRPV1, SLITRK6, PNPT1, THOP1, SLIT3, SGO1, WDR83, PKM, TIMP4, SMARCD2, PTPN11, SCAMP3, TRERF1, PDGFC, PPM1B, STAT5B, SORCS3, RAX, TBC1D24, ZDHHC1, TRIM37, SYDE2, RRM2, NPPC, PAX3, VPS33A, TPX2, PTPN6, PMS2, NMNAT3, PTGER4, SRSF2, RDX, TCF7L1, PRKCB, TTPA, P2RX1, SPATA31A5, PPM1A, SH3YL1, RTKN, TEK, SLC30A8, ZBTB35, UBE2K, PPARG, PTK2B

Column: peerj-13-20467-s006.xlsx-c5_go_v2023_2_Hs_symbols-Unnamed_1221
Genes (86): TTYH1, STAT6, TRPC5, OXTR, SEMA4F, TRPV2, PRKCE, SMARCD3, PAX4, TENM4, SLN, ZNF133, SNX6, TBL1X, TRIM38, ZNF721, PPIP5K2, NOS3, TCF7L2, RAX2, ZDHHC11, PTK7, WNK4, TREX1, SLC30A9, PRL, SRSF3, POU3F3, SH2B2, ZNF572, REG3A, PEX14, TLK2, PTPN9, POLG, PDE12, PPEF2, RIOX1, SPTBN5, TH, S100A3, ZFPM2, PRAMEF9, SHH, SMAD1, RTKN2, NMRK1, SPATA31A6, SCAMP4, PPM1F, OXR1, SERPINB4, TRAF4, RNF157, SLITRK1, PRELID3B, P2RX7, NPR1, SLC35G2, STAU1, RRN3, UBE2L3, SYNDIG1, PTGFR, VPS4B, PTPRC, TMBIM6, TRABD2A, TAS2R10, PPM1N, ZC3HAV1, PTGS2, WNT4, SORL1, PKN1, TBCCD1, TPX2, PDGFD, POC1B, SDCBP, TIA1, ZNF142, RNASEH2C, SFTPD, ULK1, TEX35

Column: peerj-13-20467-s006.xlsx-c5_go_v2023_2_Hs_symbols-Unnamed_1222
Genes (87): STAU2, SPATA31A7, SMIM14, NOX1, TRPM4, SIK1, ZIC3, RRP7A, TENT5A, SEMA4G, SMARCE1, PEX2, STN1, WNT5A, SOST, WRAP53, P2RY11, PPP5C, PLA2G1B, RBFOX1, UNC50, ZDHHC13, VSTM4, ZCCHC3, PTN, PPP1CA, SH2B2, TNFAIP8, SMAD3, ZNF143, ARK2C, SNX7, SLITRK2, THY1, PRKD1, PTGIR, TRABD2A, PTPRB, SQSTM1, TRIM5, ZNF729, POC5, TIGAR, TLR2, POLQ, TAS2R13, SACM1L, TEX9, RTN4, WNT10B, TBR1, TRABD2B, UBE2L5, PDGFRA, PRLR, TRIAP1, NPR2, SYNE1, SRSF4, TCFL5, NMRK2, SH3BGRL3, PRICKLE3, PTK2, PRDM4, SLC31A1, RIPK1, PTPRD, TTYH2, RELA, TRAF5, SERPINB5, PPIA, RNASEL, SCAMP5, ZNF134, SLC39A3, ZNF573, TRIB1, TBL1XR1, POU4F1, TRPV3, P2RX1, SDE2, PDGFB, PPP1CC, PAX5

Column: peerj-13-20467-s006.xlsx-c5_go_v2023_2_Hs_symbols-Unnamed_1223
Genes (87): PAX6, SOSTDC1, WNT5B, ZNF136, TLCD3B, TBL1Y, POGZ, PTK2B, SEMA5A, SUDS3, SMAD4, PEX5, ZMIZ1, TERT, SMPD3, PPP2CA, TFDP2, PRIMPOL, NOX5, PRICKLE1, ZDHHC17, PLCB1, TRABD2B, ZDHHC1, PTPRE, PRMT5, SRC, P2RX2, TAS2R14, SH2D1A, P2RX4, SDF2L1, NR4A2, SPATA31C1, ZNF146, POU4F2, SNX8, TRIB3, RIPK2, ZNF746, TTYH3, PRKDC, RUVBL1, TRIM36, SIRT1, PPP1R12A, POLR1A, TRPV2, SYNE2, TRAF7, SLC3A2, NMT1, SLITRK3, SERPINB6, SMCHD1, VTN, PADI4, TLR3, RBP3, SH3BP1, PDGFRB, PTPRD, TRIM52, PTGS2, WWOX, ZNF574, RNF6, TIAM1, PTPN11, UBE2L6, PELO, TNFSF14, SAR1A, SLC31A2, RNASET2, PRAG1, SCARB2, UQCC1, SRSF5, TRAF2, TBX5, STIM1, RELL2, TCP10L, TRPV4, WNT11, PPIF

Column: peerj-13-20467-s006.xlsx-c5_go_v2023_2_Hs_symbols-Unnamed_1224
Genes (87): UBE2N, PTPRJ, SAR1B, SYNJ1, ZDHHC2, PRKN, ZNF148, SOX10, XAB2, SMOC2, SCFD1, IFT54, PAK1, SH2D1B, WNT3, RIPOR2, ZNF750, PDILT, TAS2R16, NPR1, PROK2, TDG, RUVBL2, PPP3CA, ZNF140, RRS1, POU4F3, SMPD4, POLR2A, SIRT2, SMAD7, SH3D19, SRSF6, TRIM58, TRDMT1, TLR4, TRIM24, RBP4, ZDHHC11, TRIM37, SPATA31C2, PRKACA, TBR1, RNF152, SERPINB7, STK11, ZMPSTE24, PTK6, NSUN3, TUSC3, PTPRF, POLA1, SLC32A1, PPP2R1A, TESC, SEC11A, SEMA5B, SUPT16H, UQCC2, PPM1A, TRAF2, SREBF1, SLITRK4, TRPV5, PRIM1, P2RX3, PLCG1, PF4, TNK2, TM9SF2, RELN, NNMT, TSC22D1, TIAM2, WNT6, RO60, PGLYRP1, WARS1, SLC40A1, PRKAA1, PAX7, PTPN23, TGIF2, SNX9, TBXA2R, P2RX7, ZNF575

Column: peerj-13-20467-s006.xlsx-c5_go_v2023_2_Hs_symbols-Unnamed_1225
Genes (86): SEMA6A, XBP1, ZNF141, SIRT3, WNT3A, TSHR, RCAN1, TRIM41, PAX8, ZFYVE16, ROBO1, TCAF1, PLK5, PNKP, PROX1, TDP2, SOD1, PAK2, SART1, UCP1, PTPRA, SYP, TESPA1, ZNF154, POLDIP2, TAS2R19, SCFD2, SNAP25, ZDHHC12, STMN1, RET, UQCC3, PGLYRP2, TRIM6, SOX13, SPATA31D1, TRIM39, ZNF76, WNT7A, TBX15, SMAP1, SH3KBP1, SLC33A1, TRAF4, ZNF304, TREM2, WARS2, TRPV6, PTPN1, THAP6, SRSF7, SREBF2, NPR2, UBE2R2, SUPT20H, PDLIM1, PTPRO, RS1, RND2, SMPDL3B, TLR6, SERPINB8, TOM1L1, MNMIP1, P4HB, ZNF576, SLC4A10, NNT, PRKCA, PPP3CB, POLR2B, TMED10, SLITRK5, RNF166, PTPRG, POU5F1, TMC1, PRLH, NSUN5, PPP2R1B, PRKAA2, P2RX4, PF4V1, RXFP2, PPM1B, PRIM2

Column: peerj-13-20467-s006.xlsx-c5_go_v2023_2_Hs_symbols-Unnamed_1226
Genes (86): PTPN11, TRIM5, UCP2, SLC34A1, TSC1, SEMA6B, TP53, RGCC, PRLR, RCSD1, WASF2, TREX1, POLR3A, SLITRK6, SMARCA2, SNX9, SEC11C, PPP2R5B, TCAF2, WNT7B, RYBP, PRKACA, SH3KBP1, PDPK1, PSEN1, TLR7, UQCC4, RNF10, SOX17, ZNF148, NT5C3B, SMYD2, UBE2S, SRP14, PAK3, SH3RF1, WNT4, PNPLA8, ZDHHC18, PPM1N, SPATA31D3, P2RX5, PGLYRP3, SLC4A8, TIAM1, RSF1, PAX9, PA2G4, TMC2, SUPT20HL1, PTPRM, PTPRD, PRKCD, TRIM62, SYT1, ZNF577, PTPRR, SCG2, NOCT, SERPINB9, TRIM71, ZNF770, TBX18, SRSF8, ZFYVE27, TMED2, NRAS, SIRT4, SORCS1, SCAMP1, PPARA, PLPP1, TSLP, XPA, TDRD3, PRIMPOL, TAS2R20, PFKFB1, STUB1, TET1, ZNF157, RNF185, POLE, ROBO2, PPP3CC, TRAF6

Column: peerj-13-20467-s006.xlsx-c5_go_v2023_2_Hs_symbols-Unnamed_1227
Genes (87): XPC, TLR8, PTPRS, PDPN, POU4F1, RNF186, SRP19, SNAI1, TBX2, NT5E, PRKCE, SORL1, PTAFR, SYT11, ZNF16, SLC5A7, PTPRN, SUPT20HL2, ZNF578, SHB, SPATA31D4, PPP3R1, TMEM108, PGR, UQCC5, TNF, RSPH4A, TMEM201, TFAP2A, PTPN2, WNT5A, TRIM75, SOX2, PPARD, TAS2R3, TSPAN31, ZFYVE28, TRAF7, SCAMP2, S100A8, PRKACB, PACS2, PRKAA1, PTPN13, SERPIND1, ZNF780B, TRIM68, PFKFB2, POLR3D, SOAT1, NOS1, ZNF169, RNF112, PMEPA1, ROBO3, SCG5, PPP3CA, SHANK1, TSPAN13, WNT9B, SIRT6, TRIM72, CRIPTO, P2RX6, SMARCA4, PARK7, SMAD4, TEAD1, TRIB1, SEMA6C, SRSF9, PPP1R10, SLC34A2, SEC61B, UCP3, RCVRN, PRMT1, WDR1, PTPRO, UBE2W, NRBP1, PAXIP1, RGMB, STYXL2, TREM2, ZDHHC5, PNPT1

Column: peerj-13-20467-s006.xlsx-c5_go_v2023_2_Hs_symbols-Unnamed_1228
Genes (86): NOS2, WT1, TRPA1, RSPH9, TBX20, SLC34A3, PPP3R2, UQCC6, SHH, PTGER3, S100A9, ZNF782, NUDT12, PPP3CB, PAXX, SUGT1, SPATA31E1, SEMA6D, PPARG, TLR9, POGZ, ZFYVE9, UBE2Z, TRIB2, PPM1A, ZNF160, SCRIB, SERPINE1, PEAK1, PTPN22, POLR3G, P2RX7, TREM2, TEK, SMARCB1, TAS2R30, SORT1, ZNF579, SYT7, PAEP, RNF41, TRIB1, ZG16, PFKL, SRP54, PRND, PTPN2, PRKN, TSPO, TMEM214, SHANK3, TRIP13, XPO4, RD3, SUPT3H, NRBP2, SMARCA1, SSB, PRKAA2, PML, TNIP1, WDR72, PARP1, UNC80, ZNF174, SEL1L, PRKACG, PTPRS, SOX30, ROBO4, PTPRT, RNF213, PHF19, SNAI2, SCAMP3, PTPRN2, PPP1R16B, TRIM8, SLA2, TFE3, TMEM151A, TEAD2, WNT7A, SLC6A1, RHOA, SOAT2

Column: peerj-13-20467-s006.xlsx-c5_go_v2023_2_Hs_symbols-Unnamed_1229
Genes (86): PTPRU, WNT9A, TRIB1, PPP2CA, RDH10, SUPT7L, PPARGC1A, PAGE4, TERT, RNF31, TRPM2, PHF2, SRP68, TEAD3, SLC16A1, ZMPSTE24, SMARCD3, PHB2, TAS2R31, SUMO1, TMEM185A, SAP18, SSU72, POLA1, TSPYL5, P2RY1, SLC6A11, NUDT14, PRKAB1, PTPN6, NRK, PRNP, RHOB, TTC19, CNOT12, ZNF784, TMEM250, ZNF175, RSRP1, SERPINE2, SPATA32, NOS3, UQCR10, ROCK1, SEL1L2, SYTL1, SEMA7A, UBE3A, SMARCC1, PPP3CC, PTGER4, SHC1, SDAD1, TRIB3, PPT1, ZNF580, XPO7, PRKAG1, PRODH, TRPC6, TRIB2, WWTR1, PNPLA3, PTPN22, ZNF165, PPM1D, PBRM1, RNF6, SLC35A1, PTPRO, SCAMP4, SHLD1, SOX30, PTPRZ1, SNCA, SOX9, PARP14, PECAM1, POU4F1, WDR74, TBX21, TFRC, SORL1, ZG16, TMED2, TTYH1

Column: peerj-13-20467-s006.xlsx-c5_go_v2023_2_Hs_symbols-Unnamed_1230
Genes (87): UBE3B, TRIM13, SUMO3, PTGIS, TSC1, PNPT1, PAK1, PROM1, TET1, UQCRC1, SLC16A11, ROPN1, SPATA46, RHOD, POLB, ZNF581, SCAMP5, XPOT, TNRC6A, NSF, PRKAB2, PARP4, ROBO1, PTPRS, TTYH2, SNX4, P2RY10, ZMPSTE24, NOX1, TRPM4, PPM1G, PTPRC, SMARCC2, SLC35A2, SELENOS, ZNF786, PRODH2, SERPINE3, TAS2R38, RDH11, ZMYND11, TBX22, SUV39H1, SMO, TRIB3, TRIB2, PEX13, NUDT2, WNT9B, PHC1, PPP3R1, TTK, PBX1, POU4F2, SERPINE1, PHF8, TEAD4, SHLD2, TGFB1, SARM1, XDH, UQCR11, SHH, PPARGC1B, PUM2, RTN4, RNF41, ZNF177, PPP2CB, PRKAG2, PRAM1, WHRN, SPACA3, SDCBP, PTTG1IP, TMEM222, SPAAR, SORT1, TTI1, TMEM102, TMEM63A, SLC6A12, PTPN6, SSU72L1, ZNF169, SRP72, TACR3

Column: peerj-13-20467-s006.xlsx-c5_go_v2023_2_Hs_symbols-Unnamed_1231
Genes (88): UQCRFS1, P2RY11, PPP3R2, SHLD3, PEX5, ZNF808, SAV1, SPART, TACSTD2, TMEM67, ZNF175, PTGS2, TNRC6B, SEC13, SNX6, TSHR, PHEX, PPP2R1A, PRKACA, NOX4, PTPRB, TRIB3, SMARCD1, RNF43, TEX101, SEMG1, TEF, SERPINE2, PTPRU, SRP9, RUVBL1, SMURF1, PPM1A, SHROOM1, PBX2, ROPN1B, SSU72L2, PRORP, TMEM119, PRR4, POLD1, SPAG9, SERPINF1, XRCC1, PPME1, SPMIP7, TBX3, PRAP1, NT5C2, RDH12, ZNRF1, UBE3C, SPAST, TMEM237, RAB10, PPARA, SLC22A13, TUBB2B, PRKAG3, TRIM21, ROBO2, PARP9, PAK2, PVRIG, SLC6A13, TGFB1I1, TRPV1, TRIM23, TTI2, SLC35A3, SUV39H2, ZNF17, POMC, SVIL, UQCRB, RHOH, WT1, TTYH3, PTPRS, SCAP, WLS, XRCC2, PIAS3, TRIM2, ZNF582, TAS2R39, NUS1, ZNF180

Column: peerj-13-20467-s006.xlsx-c5_go_v2023_2_Hs_symbols-Unnamed_1232
Genes (86): PTX3, PPP1CA, TSC2, SUZ12, SERPINF2, ROR1, OAT, TBX6, SPI1, TGFB2, SYBU, TUSC3, SNAP25, TRIO, PSEN1, SCARA3, SLC35A4, RAB11A, AFG2A, ZNF683, TNF, UQCRC1, ZNF814, PBK, SOCS3, TAMALIN, PRKAR1A, TRIM32, SEC16A, PAK4, PIBF1, SLC6A17, PVALB, PBX3, ROCK1, SPCS1, PRELID1, SRPRA, SHROOM2, TTK, XRCC2, ZNRF2, SHPK, PEX7, RDH5, SCG2, SMARCD2, TFAM, PHIP, PTPRC, ZNF19, PPP3CA, RNF5, PXDN, RUVBL2, P2RY12, WWC1, TSSK4, YAP1, POLD2, SFRP1, WNK1, SSU72L3, TNRC6C, TWF1, NTPCR, PPARG, TMEM266, SEMG2, TF, TMEM9, TRIM21, RIC8A, ZNF583, POR, PPP1R12A, TAS2R4, UBE3D, PTH, NOXRED1, TRIM27, ZNF174, PRKACB, SPAST, PPP5C, SLC22A24

Column: peerj-13-20467-s006.xlsx-c5_go_v2023_2_Hs_symbols-Unnamed_1233
Genes (88): SYMPK, SCARB2, PAK5, XRCC3, RDH8, P2RY13, TRIM24, ZNF827, PRKACG, TRIM6, TGFB1, ROR2, SFRP2, PUM1, SERPING1, SNAPIN, PTPRJ, TBXT, PTBP3, YIPF6, PBXIP1, TAS2R4, PTH2R, RNH1, SCIN, TTL, WWC2, TSC2, TTBK1, UBE4A, SPINK1, PYCARD, SWI5, TOB1, PF4, OAZ1, SPCS2, PRKAR1B, POLD3, PPP2R5B, TMUB1, SPG11, SSU72L4, ROCK2, TWF2, SOCS5, PBX4, PREPL, SIAE, ZNF584, TSHR, PPP3CB, SEC16B, SLC22A4, UQCRC2, UBASH3B, PSEN2, UQCRH, RAB13, TNFRSF10A, PICALM, SPATA6, SLC35A5, SRPRB, POSTN, PXK, ZNF175, SHROOM3, RIN2, ZNF20, NTRK1, PPP1CB, NPC1, RYR1, ZPBP, TGFB3, PPARGC1A, TFAP2A, ZNFX1, TMIGD1, PRAG1, WNT1, SMARCD3, TAS2R40, SLC6A2, PHOX2B, SENP1, TRIM44

Column: peerj-13-20467-s006.xlsx-c5_go_v2023_2_Hs_symbols-Unnamed_1234
Genes (87): PYCR1, TNFRSF1B, PIK3CA, TRIM65, PRDM15, TXNIP, SENP2, SERPINH1, TCEAL7, TP53, TTN, SOD1, PID1, PRKAG1, PTPRO, TGFBR1, SMARCE1, TRIM25, PUM2, SH2B1, TGFB2, SPCS3, RIPK2, SEC22A, ZBED2, ZNF585A, TADA1, PTCH1, PTK2, SLC6A3, SHROOM4, PRKAR2A, PAK6, SLC25A1, SSU72L5, WWC3, PPIA, UQCRFS1, RAB17, WNT10B, SCRIB, ZNF177, SPATA6L, RNPS1, PF4V1, SIGLEC15, ZNF836, PPP3CA, NTRK2, ROR2, PRKAA1, SRSF10, XRCC4, TAS2R43, TFAP2B, POLD4, SCFD1, P2RY14, TWIST1, TSPO, VDAC1, ZNRF1, PSMB4, TNFRSF10B, TRIM6, NPC1L1, SPRED1, RYR3, SNPH, UBE4B, PBXIP1, REEP2, SPHK1, POU4F2, PCBP2, RP1, TAS2R41, PPP3CC, PYGO1, OAZ2, PPP1CC, SLC35B1, SYNC, UBQLN1, ZPLD1, ZNF202, TNKS

Column: peerj-13-20467-s006.xlsx-c5_go_v2023_2_Hs_symbols-Unnamed_1235
Genes (84): ZNF585B, TGFBR2, XAF1, TPP1, PPARA, PRKAG2, VDAC2, ZNRF4, OAZ3, SPATA9, P2RY2, PRKACA, PTGER3, ZNF205, RIPOR2, UBL4A, RP1L1, SYNE1, UBE2L3, PVR, PRKAR2B, PPP3R1, PSMB6, SH2B2, SSU72L6, PINK1, PRDX2, TRIM3, RAB21, PYGO2, SIN3A, SMO, ZDHHC21, SPRED2, TCERG1, TFAP2C, TXK, PALB2, SNX3, PTK2B, PFN1, SLC25A17, SHTN1, PPP3CB, ROCK1, SLC6A4, TUBA1A, TNFRSF11A, POLDIP2, TNFRSF21, TRIM67, SLC35B2, XRCC5, SRSF3, SPHK2, SCRT2, TNKS2, REEP6, PDCD4, SAMD1, TRIM65, PPIB, PPP1R10, PTPRQ, SEC22B, NTRK3, SCLY, PYDC1, SENP3, SPINK5, UBR3, TAS2R46, TAS2R42, PCGF2, NPC2, RORA, TADA2A, SOX4, TGFBR1, SERPINI1, PIH1D1, WNT11, TYK2, ZNF18

Column: peerj-13-20467-s006.xlsx-c5_go_v2023_2_Hs_symbols-Unnamed_1236
Genes (87): SAMHD1, TADA2B, POLE, TCF21, PRKACA, SPI1, RP2, PTPRT, PTN, PDE12, SMOC2, UQCRH, SIRPA, UBE2N, RAB29, TRPC5, ODC1, WNT16, PPP3R1, SLC35B3, TNFRSF14, TPR, PTCD1, PYDC2, TGFBR3, TXN, ZDHHC7, SOCS2, PRKAG2, PANO1, PPP3R2, PPIH, TOGARAM1, TUNAR, ZNF841, SPPL2A, SLC6A5, SPATA2, RNASE10, PYCARD, ZNF217, PPP1R12A, SCOC, SENP5, ZNF586, PFN2, NPL, UFL1, SLC27A1, XCL1, TFAP2D, RORB, ZYX, PRKCA, XRCC6, SPRED3, SSB, TGFBR2, SYNE2, PPARD, P2RY4, VDAC3, NUAK1, ZNF180, STAT3, PIWIL1, SERPINI2, RELN, PIK3C2A, ROCK2, RAB11B, UBL7, UCN, SH2B3, TBC1D10C, SEC22C, TRMT10C, SIGLEC15, TAS2R43, PRKAG3, PTGES, TNN, TUBB, TRIM31, SCX, PCGF3, SPATC1L

Column: peerj-13-20467-s006.xlsx-c5_go_v2023_2_Hs_symbols-Unnamed_1237
Genes (84): SEC23A, TFAP2E, PCGF5, PARK7, SERTAD1, TOPORS, ZNF845, SAMM50, RPGR, RORC, ZNF219, SOD1, SLC6A6, TCF23, PTPN11, RPTOR, NPPA, SIRPB1, UBE2Z, ZNF587, YJEFN3, RAB35, STH, SMPD3, SSNA1, PPP1R13B, TCIRG1, YAP1, SENP6, PWP1, TNFRSF18, PTGS2, PRKCB, TUBB1, TRAP1, PPARG, PRKAR1A, SPDYA, UCP1, UQCRHL, SYNJ1, SLC27A2, OGA, PYDC5, PYDC1, PPP5C, PFN4, TYRO3, SLC35B4, TGIF2, PDE2A, TSC1, RAB11FIP1, P2RY6, TWF2, SPHK1, ZEB1, SPIRE1, PPRC1, PPP1CA, TRIM32, NUAK2, REM1, SPPL2B, TAS2R45, RND1, SDF2L1, ZNF181, SH3BP1, PIWIL2, SIK3, SCRG1, POLE2, TADA3, SPRY1, PIK3CA, WNT2, TRPC5, VMP1, VASH2, TOGARAM2, THBS1, UBQLN1, PTCD2

Column: peerj-13-20467-s006.xlsx-c5_go_v2023_2_Hs_symbols-Unnamed_1238
Genes (84): RAB11FIP2, UCP2, SOD2, SPRY2, PDE8B, TCF25, PARL, RND3, OGFOD1, TRUB2, TCTN2, PIK3CG, SHANK1, PRKAR1B, TGM2, SPIRE2, UQCRQ, POLE3, NPPB, PIWIL3, YBX1, RRAGA, SENP7, WNT2B, RAB3A, TAF1, SPPL2C, PQBP1, UCHL5, ZNF850, SIRPG, SAR1A, RPL3L, RPGRIP1, UBQLN2, XKR8, QARS1, SIPA1, THBS4, PPARGC1B, PTCD3, ZNF587B, PCNA, TWNK, STRAP, SSR1, SCYL1, SETMAR, SPI1, NUBP1, TFAP4, VAV3, SLC27A3, SEC23B, UACA, PXK, SELENOS, SLC35C1, SPEF2, PTH, TUBB8, YWHAH, SMURF1, PRKCD, TSC2, PTPN22, PPP1R15A, PGAM4, TRHDE, PPP1CC, TOP2A, TRIM38, PRAG1, ZNF182, PYDC2, TAS2R46, SLC6A7, SYNM, TNFRSF1A, P2RY8, ZFP36, ZNF224, REST, TOR1A

Column: peerj-13-20467-s006.xlsx-c5_go_v2023_2_Hs_symbols-Unnamed_1239
Genes (86): RAB11FIP3, NPPC, SHANK2, SLC6A9, PARP1, RAB6A, PYDC5, SAR1B, XPR1, UBE2C, SYNPO, SPRY3, PDS5A, TCTN3, PPM1A, TOPBP1, ZFP36L1, PTH1R, THY1, TXN, PRKCA, PRAP1, PTPN6, VCAM1, TAF10, ZNF589, PIK3R1, SLC27A4, TRIM2, YJU2, UBQLN3, SEMA3E, TUBE1, PRKAR2A, TCF3, TAS2R5, TP63, TFB1M, SENP8, PYCARD, SSR2, SIRT1, SPPL3, SUGP1, UCN, ZNF239, SEC23IP, PGF, ZNF184, RPGRIP1L, SCYL2, TSLP, ROBO1, TNFSF11, USP30, PIWIL4, RAB7A, PRDM10, PPP1R42, PDPK1, THBS1, OGT, WNT3, SOS1, SNAI2, TSG101, PTGES2, PRKCE, SPON2, SIPA1L1, SPIDR, SLC35H1, POLG, ZNF91, SPEM1, PRKCB, PAQR3, SFN, YY1, TRIM39, NUBP2, RPS19, RRAGB, RETREG1, PPP1R1C, UCP3

Column: peerj-13-20467-s006.xlsx-c5_go_v2023_2_Hs_symbols-Unnamed_1240
Genes (85): PYGL, ZNF189, TCF7, TPBG, RPL24, TRIM3, RAB11FIP5, PAQR4, SFRP1, PPP1R35, CRIPTO, PRKCG, RGR, PIK3R2, PGK2, TAS2R50, TOPORS, POLH, PELI1, PTH2R, ZIC3, SIRT2, SCYL3, NPR1, VCAN, TSLP, PKP1, TRIM40, PRKCD, TNFSF15, TUBG1, PRDM11, RPS6KA1, SUGP2, ZACN, SLC35D1, PRKAR2B, SERPINA1, PTPRC, RRAGC, TIAM1, PRKCB, UBE2I, THBS2, PTPMT1, SLC27A5, YJU2B, ZNF24, SNW1, PPP1R1B, UTP18, UMOD, PYDC1, TAF12, ZNF99, SART1, SEMA4D, PARP2, SOX1, SPTBN1, ROBO2, TSPYL5, SHANK3, PPP1R9A, SSR3, SPINK5, WNT3A, UBQLN4, ZBTB46, SLC8A1, SIPA1L3, ZNF592, TFB2M, PDS5B, SPRY4, SYNPO2, TYK2, RAB7B, SEC24A, UGT1A1, SPTLC1, SPEM3, NUBPL, RAB6B, ORMDL1

Column: peerj-13-20467-s006.xlsx-c5_go_v2023_2_Hs_symbols-Unnamed_1241
Genes (83): UBE2L3, SART3, TNFSF18, UBQLNL, RAB8A, PDX1, PHACTR1, SPTBN2, SYNPO2L, SOX10, QARS1, VEGFA, TIE1, SHC1, TRIM45, SPIRE1, PRKCE, ZNF248, SIT1, PRDM15, SUPT20H, PTPN1, SERPINA10, RPS6KA5, ZDHHC13, PRKCI, TCF7L2, NUDT2, PIK3R3, TUBG2, SGK1, TP53, PYHIN1, PRKCD, TTBK1, ZBTB7B, WNT4, TRIM71, PTPRD, SLC35D2, SPTLC2, RAB1A, SLC8A2, NPR2, SRC, PAWR, PRKCH, SIRT1, RPS6KA3, UNC80, ZNHIT1, RGS14, YY1, TAS2R60, SEMA5A, ROBO3, PAQR5, PKP3, RABGEF1, SLC27A6, THPO, RRAGD, SPESP1, PTK2B, UGT1A7, ZNF19, SDC1, TAF2, SSX2IP, ORMDL2, VAMP1, ZNF594, TFCP2, POLI, TEK, TSPO, UBR1, PPP1R9B, SEC24B, PELI3, SOCS1, TPGS1, ZMPSTE24

Column: peerj-13-20467-s006.xlsx-c5_go_v2023_2_Hs_symbols-Unnamed_1242
Genes (85): TPH1, YY2, RGS16, PHACTR4, RAB11FIP2, PPP3CA, TIMP1, SKAP1, TAS2R7, UQCR10, TRIM58, PRKCG, PIM1, ROBO4, SOCS5, UBR2, ZSCAN21, STAM, SREBF1, SERPINA11, UBR1, PAQR6, RUBCN, PPP2R5B, PELP1, PRKCI, SPIN1, TCFL5, TNIK, POLK, SPTBN4, PRKCSH, NPY1R, TAF5L, ZNF358, TXN, ZC3H12A, TENM2, PRDM16, RAC1, TPGS1, SHC2, ORMDL3, PTRH2, RABGEF1, SPTLC3, ZNF195, PAX2, RACK1, SCAF11, SIX4, NUDT6, PRDX1, RPTOR, SEC24C, PRKCE, PENK, RREB1, VEGFB, SOX11, TIAM1, PTPN11, SLC35D3, PLA2G10, TRIP4, RAB3A, SPIRE2, ZNF25, TFCP2L1, SGSM1, SDC2, TAF4, VAPA, WNT5A, SUPT3H, SEPTIN4, SLC30A5, TSPYL2, PTPRJ, PPP2CA, SLC8A3, UGT1A8, TUBGCP2, UBE2N, ZNF595

Column: peerj-13-20467-s006.xlsx-c5_go_v2023_2_Hs_symbols-Unnamed_1243
Genes (84): UMODL1, TCP10L, ZNF253, STAM2, SOD1, PIM3, TRMT10C, PAX3, UBTF, TAF5, TIAM2, POLL, SHC3, RGS21, NUGGC, UBE2S, ROCK1, ZC3H8, SEC24D, PRKCG, RADX, PRDX2, TPGS2, RRP7A, SPIN2A, SKA1, RAC1, SUPT6H, SKIC8, TUBGCP3, UBR2, TSPYL5, SCARA5, SLC9A5, TESC, SQSTM1, TNK1, PPP2CB, SGSM2, ZNF197, ZNF596, SERPINA12, PRKCI, NQO1, ZNF703, RAC3, ZBTB7A, PES1, SPN, SLC35C1, OSBP, PER1, SLC35E1, PQBP1, PRKCZ, TPH2, PTS, PRDM2, SRF, RAB3B, RAB14, RRAS, SERINC3, VAT1, SPTSSA, PAQR7, RUBCNL, VEGFC, TFDP1, UACA, PLA2G3, WNT6, PPP3CA, TAS2R8, PTPN2, PTPRZ1, TRIM67, SOX14, UQCRC1, TIRAP, TARDBP, SDC3, PRKCQ, PHB2

Column: peerj-13-20467-s006.xlsx-c5_go_v2023_2_Hs_symbols-Unnamed_1244
Genes (82): SPIN2B, SDC4, TNK2, TAS2R9, SUPT7L, RSPH1, PLAG1, RAF1, ZNF254, PRKDC, RREB1, ZNF800, PPP2R1A, SGSM3, RACGAP1, TRNAU1AP, TPPP, PYCARD, ZFP36, VDAC1, URI1, PAX7, TDG, SERPINA2, SORL1, UCP1, UBE2V1, UBR3, TAF5L, PF4, PINK1, PHLDA2, TPRG1L, SERPINB13, UBA2, SPTSSB, PAQR8, PRDM1, TJP1, NQO2, PUS1, STAR, SEC31A, POLM, SRC, UQCRFS1, SKA2, PRCP, NVL, SLC9B2, TTBK1, PGR, OST4, TIE1, RUFY4, PRDM4, SPP1, PTPN6, RACK1, ROCK2, TFDP2, ZNF2, SRMS, RGS4, PRKCH, TRIM71, PRKCZ, SCIN, RAB3GAP1, SOX2, ZC3H3, RAB1A, TEX101, PREX1, ZNF597, SLA2, WNT7A, TBCA, TUBGCP4, VEGFD, SLC44A1, SHC4

Column: peerj-13-20467-s006.xlsx-c5_go_v2023_2_Hs_symbols-Unnamed_1245
Genes (82): SUPV3L1, ZNF20, SERPINB2, SHH, PF4V1, WNT8A, TTC36, POLN, UCP2, SRCIN1, TAF6, SPRED1, TF, PYDC1, SEC31B, TRIM72, SLITRK1, RAB44, SDCBP2, STARD3, RANBP9, SOS1, SCO1, SH3BP1, NR0B2, UBB, VHL, RSPH4A, TUBGCP5, PIP4K2A, SLC44A2, SPIN3, SQLE, PPP2R2D, RTN4, PHLDB2, TDP2, SERPINA3, S100A8, PRKCI, ZC3H8, PRKD1, PRKN, OSTC, TFDP3, SLAMF1, TNKS, PAX8, ZNF599, ROM1, UHRF1, PRDM14, TBCB, RAD17, ZNRF3, VDAC2, UBR4, RAP1A, NWD1, TJP1, PUS10, TPRN, PHC1, PRDM5, TLR4, TBXA2R, SLC35E2B, PLAT, TRNT1, ZFPM1, ZNF256, PREX2, RGS9, PRDM11, RAB20, SKA3, PAQR9, PTPRC, SOX3, USP14, SSTR4, TPPP2

Column: peerj-13-20467-s006.xlsx-c5_go_v2023_2_Hs_symbols-Unnamed_1246
Genes (83): SLITRK2, SLAMF6, TFPI, TAF6L, PAX8, TBCC, PHOX2B, TFE3, PHC2, TEN1, PRKD2, STAMBP, RAP1GAP, SOX4, PPP2R3B, POLQ, SDE2, TCP11, SERPINA4, TPX2, PRDM13, PTPRN, ZNF600, PRKRA, PRKAA1, ZFPM2, UBE2C, SCO2, UBXN1, SEC61A1, UQCRH, PUSL1, ROPN1B, TPPP3, RTN4R, PLAU, TRIM9, PRKCZ, SPRED2, SRPX, RASA2, ZCCHC7, TMEFF2, RAB5A, SERPINB9, STARD4, SLC44A3, SRD5A1, SH3BP4, SOS2, OAS1, USP6NL, PGC, RGS9BP, PRDX6, TTN, RSPH6A, RAB27A, TUBGCP6, SLAIN1, CNOT12, TRUB2, PIP4K2B, PRKG1, WNT9B, UNC119, UGT1A1, SPIN4, ZNF202, ZNF263, RAB1A, RAD50, SLC35E3, VIL1, NR1D1, PCDHGC3, VDAC3, PRDM16, SUV39H1, TLE6, S100A9, OTC, SHISA6

Column: peerj-13-20467-s006.xlsx-c5_go_v2023_2_Hs_symbols-Unnamed_1247
Genes (83): ZNF266, TLR2, ZNF423, TFEB, TWF1, RAP2A, PIP4K2C, SLITRK3, RPS3, RHO, RAD51, OAS2, TNNI3K, PRKG2, POLR2I, VPS13A, PRIM2, SERPINE1, PHPT1, TAF7, STAP1, UBE2D1, P2RX1, PTPRN2, SPRING1, RAB29, SPINK1, SLAMF8, UGT3A2, PLD6, ZNF205, PRKAA1, UTRN, SAMD4A, PHF1, NR1H2, SYF2, PPP2R5B, SDF4, TFRC, UBXN10, PRDM14, STAT3, PRMT1, RAB8A, SOX10, TRAK1, ZNF605, TRIP12, PDE3A, SDHAF1, USP17L2, RAB21, TENM1, SHISA7, VAV1, RASA3, TXLNG, WT1, RUFY3, TMEM102, TENM2, PCDHGC4, RSPH9, SLAIN2, SH3BP5, ZCCHC8, SLC35E4, PRKAA2, SLC44A4, PRKD1, SERPINA5, VIP, TBCD, PGLYRP1, SEC61A2, TSC1, SOX5, PRKD3, SRD5A2, SSC5D, PYCARD, TPR

Column: peerj-13-20467-s006.xlsx-c5_go_v2023_2_Hs_symbols-Unnamed_1248
Genes (82): ZNF268, POT1, RAB8B, TBCE, SRD5A3, STAU1, UBE2K, RAPGEF1, ZNF208, VIPR1, P2RX7, UMODL1, PGLYRP2, TLR3, PHF10, TGM2, SLC11A1, PYCR1, PPP3CA, TRIP4, PRMT5, UBXN11, OAS3, XBP1, TMIGD1, RTN4, TGFA, VAMP2, TAF9, RAB2B, PRKD2, SEC61B, SLC16A1, RAF1, SRC, ZNF606, STAT1, PRDM15, UBB, SERPINA6, RUNX1, SLC35F1, SPINK13, SH3BP5L, SLC44A5, ZNF675, SLITRK4, TENT2, SDHAF2, TRAK2, PWWP2B, RIC8A, SAMD4B, SET, PIK3C2A, TFEC, PRKACA, PRKN, USP33, RPSA, TOM1L1, PRKAA1, STAB1, PCDHGC5, PITX3, SOX8, NR1H3, TXN, SYMPK, ZCRB1, PDGFRA, TPT1, SIPA1L1, VAV2, RASA4, SEC14L1, PRKAA2, SOX11, TSFM, VPS13C, PRKDC, PLEKHN1

Column: peerj-13-20467-s006.xlsx-c5_go_v2023_2_Hs_symbols-Unnamed_1249
Genes (82): SLC39A12, TGFBR2, PRDM8, RUNX1T1, SLC15A2, TLR9, PRKG1, STAT2, PIK3C2B, ZNF274, TRAPPC4, PYGL, SH3RF1, PRL, USP50, PPP5C, PML, TAF9B, PPARA, VDAC1, TGFB1I1, SLITRK5, SAMHD1, SYNCRIP, OBSCN, RALB, PRKCB, PJVK, RAB7B, VAV3, UNC13B, RAC1, SLC35F2, ZNF211, PYCR2, UBXN2A, RASA4B, VPS4A, TUFM, FASTKD4, SIVA1, SDHAF3, TMIGD3, STAU2, PRKACA, SOX9, ZFP42, SLC45A3, NR1H4, SOX12, ZNF706, RAB43, PGLYRP3, SREBF1, RAPGEF2, SETX, TRIR, RIMS1, SEC61G, UBD, TPX2, PRKN, STAB2, PHF12, RTN4IP1, SERPINA7, PA2G4, TOP1, ZNF607, U2AF2, SPINK2, SEC16A, XRCC2, TM2D1, RPSA2, SRSF6, UBE2L3, PDGFRB, TENT4A, PRKACB, PRORP, VLDLR
